Source: Rummagene, which extracts columns of genes from supplementary tables. Genes are given as human symbols even where the study used another organism, and not in the table's order.

Genes (5): SOX9 COL2A1 IBSP RUNX2 GAPDH
Column: 41598_2020_Article_69960.nxml--Gene
Caption: homogenized in TRIzol reagent (Life Technologies, CA), followed by adding 0.2 mL chloroform per **1**  Primer information for RT-qPCRAggrecanReverseSOX9COL2A1COL1BSPRUNX2ALPGAPDH

Paper: PMC7403300
